Paper: PMC12817466
Source: Rummagene, which extracts columns of genes from supplementary tables. Genes are given as human symbols even where the study used another organism, and not in the table's order.

Column: PRO-35-e70422-s002.xlsx-Table_S1-Unnamed_0
Genes (246): ACVR1, AKT1, AKT2, AKT3, ALK, AR, ARAF, ARHGAP35, ARID1A, ARID2, ASXL2, ATM, ATP1A1, ATP6V1B2, AXL, B2M, BAP1, BCL2, BCL2L11, BCL6, BCOR, BIRC3, BRAF, BRCA1, BRCA2, BRD4, BRIP1, BTG1, BTK, CARD11, CBL, CCND1, CCND3, CDH1, CDK12, CDK4, CDKN1B, CDKN2A, CIC, CIITA, COL2A1, CREBBP, CRLF2, CSF1R, CTCF, CTNNB1, CTR9, CUL3, CYSLTR2, DDB2, DICER1, DIS3, DNMT1, DNMT3A, DNMT3B, DOT1L, DTX1, EGFR, EIF1AX, ELOC, EP300, EPAS1, EPHA7, EPHB1, ERBB2, ERBB3, ERBB4, ERCC2, ERRFI1, ESR1, ETV6, FANCA, FAT1, FBXW2, FBXW7, FES, FGFR1, FGFR2, FGFR3, FGFR4, FH, FLT3, FOXA1, FOXL2, FOXO1, FOXP1, FUBP1, GATA3, GLI1, GNA11, GNAQ, GNAS, GNB1, GRIN2A, GTF2I, H3-3A, H3C10, H3C2, H3C3, HGF, HNF1A, HRAS, IDH1, IDH2, IKZF1, IL7R, INPPL1, IRF4, IRF8, JAK1, JAK2, JAK3, JUN, KDM5C, KDM6A, KDR, KEAP1, KIT, KLF4, KLF5, KLHL6, KMT2C, KMT2D, KNSTRN, KRAS, LRP5, LRP6, LYN, LZTR1, MAP2K1, MAP2K2, MAP2K4, MAP3K1, MAPK1, MAX, MED12, MEF2B, MERTK, MET, MLH1, MPL, MSH2, MSH6, MTOR, MYCN, MYD88, NF1, NFE2, NFE2L2, NHERF1, NOTCH1, NRAS, NSD1, NSD2, NT5C2, NTRK1, NTRK3, NUP93, PAK5, PAX5, PDGFRA, PDPK1, PGR, PIK3CA, PIK3CB, PIK3CD, PIK3CG, PIK3R1, PIK3R2, PIM1, PLCG1, PLK2, PMS2, POLD1, POLE, POT1, PPP2R1A, PPP6C, PRDM14, PREX2, PRKCI, PRPF8, PTCH1, PTEN, PTPN11, PTPRD, PTPRS, PTPRT, RAB35, RAC1, RAD50, RAD51C, RAF1, RARA, RASA1, RB1, REST, RET, RHEB, RHOA, RICTOR, RIT1, RNASEH2A, RNF43, RPS15, RPS6KA4, RPTOR, RRAS, RRAS2, SAMHD1, SDHAF2, SESN2, SETBP1, SETD2, SF3B1, SHOC2, SMAD2, SMAD3, SMAD4, SMARCA2, SMARCA4, SMARCD1, SMO, SOS1, SOX17, SPOP, SPRED1, SRSF2, STAT1, STAT3, STAT6, STK11, SUFU, TET2, TGFBR1, TOP1, TP53, TP63, TRAF7, TSC1, TSC2, TYK2, VHL, VLDLR, XPO1, ZBTB7A
